Paper: PMC9888347 (part 3 of 4)
Source: Rummagene, which extracts columns of genes from supplementary tables. Genes are given as human symbols even where the study used another organism, and not in the table's order.

Column: 41375_2023_1824_MOESM3_ESM.xlsx-8-gene
Caption: To unravel the biological underpinnings, we performed scRNA-seq on the BAL sample including 6,04**2**  Supplementary Table 2
Genes (1915): AAK1, ABCB1, ABCD2, ABI1, ABI3, ABLIM1, ACAA2, ACAT2, ACP5, ACTA2, ACTB, ACTG1, ACTN1, ACTN4, ACTR3, ADA, ADA2, ADAM10, ADAM19, ADAMTS6, ADAR, ADD3, ADGRE5, ADGRG5, ADI1, ADRB2, ADSL, ADTRP, AFDN, AFF1, AGMAT, AGO2, AGTRAP, AHI1, AHNAK, AHR, AIF1, AIM2, AK3, AKAP13, AKAP5, AKIP1, AKNA, AKT3, ALKBH7, ALOX5AP, AMD1, ANK3, ANKDD1A, ANKFY1, ANKIB1, ANKRD11, ANKRD12, ANKRD28, ANKRD39, ANKRD44, ANKRD55, ANP32B, ANP32E, ANTXR2, ANXA1, ANXA2, ANXA5, ANXA6, AOAH, AP2S1, AP3M2, APEX1, APLP2, APOBEC3C, APOBEC3G, APOBEC3H, APOC1, APOE, APOL1, APOL2, APOL3, APOL6, APOLD1, APRT, AQP3, ARAP2, ARF5, ARHGAP25, ARHGAP26, ARHGAP30, ARHGAP45, ARHGAP5, ARHGDIB, ARHGEF12, ARHGEF3, ARID1B, ARID4B, ARID5A, ARID5B, ARL2BP, ARL3, ARL4A, ARL4C, ARL5B, ARL6IP1, ARL6IP5, ARL6IP6, ARLN, ARMH1, ARPC1B, ARPC2, ARPC3, ARPC4, ARPC5, ARPC5L, ARPP19, ARRDC3, ASAP1, ASCL2, ATF7IP, ATL3, ATM, ATOSA, ATOX1, ATP10A, ATP13A3, ATP1A1, ATP1B1, ATP2B1, ATP2B4, ATP5F1A, ATP5F1E, ATP5MC2, ATP5MC3, ATP5MG, ATP5PB, ATP5PD, ATP5PO, ATP6V0A1, ATP8B2, ATRX, ATXN1, AUTS2, AZI2, B2M, B3GALT2, B3GNT2, BACH1, BACH2, BAG1, BATF, BAX, BAZ1A, BBLN, BCL2, BCL2L1, BCL2L11, BCL2L14, BCL3, BCL7C, BEX2, BEX3, BEX4, BHLHE40, BICDL1, BIN1, BIN2, BIRC3, BLOC1S1, BLZF1, BRCA2, BRK1, BRWD1, BST2, BTF3, BTG1, BTG2, BTG3, BTN3A2, BTN3A3, C12orf57, C12orf75, C1GALT1, C1QA, C1QB, C1QBP, C1orf162, C1orf21, C1orf56, C21orf91, C3AR1, CA5B, CACYBP, CALCOCO2, CALM1, CALM2, CALM3, CALR, CAMK2N1, CAPG, CAPZB, CARD11, CARD16, CARHSP1, CARS1, CASK, CASP1, CASP10, CASP3, CASP4, CASP7, CASP8, CASS4, CAST, CBFB, CBLB, CBR1, CBX7, CCDC107, CCDC117, CCDC141, CCDC167, CCDC50, CCDC69, CCDC71L, CCDC85B, CCL20, CCL3, CCL4, CCL4L2, CCL5, CCM2, CCND2, CCNG2, CCNI, CCNL1, CCR1, CCR2, CCR4, CCR5, CCR6, CCR7, CD164, CD2, CD200R1, CD226, CD247, CD27, CD274, CD28, CD2BP2, CD300A, CD38, CD3D, CD3G, CD4, CD40LG, CD44, CD46, CD47, CD48, CD52, CD53, CD55, CD58, CD59, CD6, CD63, CD69, CD7, CD70, CD74, CD79B, CD81, CD82, CD84, CD8A, CD8B, CD8B2, CD9, CD96, CD99, CDC14A, CDC25B, CDC42, CDC42EP3, CDC42SE1, CDC42SE2, CDCA7, CDIP1, CDK17, CDK6, CDKN1B, CDKN2D, CDR2, CEACAM1, CEBPB, CEBPD, CELF2, CEMIP2, CENPK, CENPX, CEP55, CERK, CERS6, CFAP68, CFL1, CFL2, CFLAR, CGAS, CHCHD10, CHCHD2, CHD7, CHD8, CHD9, CHI3L2, CHMP2A, CHMP3, CHMP5, CHN1, CHST11, CHST12, CHST7, CHSY1, CHURC1, CIITA, CISD1, CISH, CITED2, CITED4, CKLF, CLDND1, CLEC2B, CLEC2D, CLIC1, CLIC3, CLNK, CLNS1A, CLSTN1, CLU, CMC2, CMIP, CMPK1, CMPK2, CMSS1, CMTM6, CMTM7, CMTM8, CMTR1, CNIH1, CNN2, CNOT6L, CNP, COA1, COMMD8, COPS9, CORO1A, CORO1B, COTL1, COX17, COX20, COX4I1, COX5A, COX6A1, COX6B1, COX6C, COX7A2L, COX7C, COX8A, CPNE7, CPT1A, CREG1, CREM, CRIM1, CRIP1, CRIP2, CRTAM, CRTAP, CRTC3, CRYBG1, CSF1, CSF2, CSGALNACT1, CSGALNACT2, CSNK1G2, CST3, CST7, CSTB, CTBS, CTLA4, CTSA, CTSB, CTSC, CTSD, CTSH, CTSL, CTSS, CTSW, CTSZ, CUL9, CXCL10, CXCL13, CXCR3, CXCR4, CXCR6, CYB5R3, CYBA, CYBC1, CYLD, CYRIB, CYSLTR1, CYTH4, CYTIP, D2HGDH, DAD1, DAPK2, DAPP1, DBI, DBN1, DBNL, DCAF7, DCP2, DCXR, DDB2, DDHD1, DDIT4, DDX17, DDX18, DDX21, DDX24, DDX3X, DDX5, DDX60, DDX60L, DEGS1, DEK, DENND1B, DENND2D, DESI1, DGKA, DGKD, DGKH, DGKZ, DGLUCY, DHRS3, DHRS7, DHX58, DIAPH1, DIP2A, DNAJA1, DNAJB6, DNAJC13, DNAJC4, DNASE1, DNPH1, DOCK10, DOCK5, DOCK8, DOK2, DOP1A, DPP4, DPYD, DPYSL2, DRAP1, DSE, DTHD1, DTNBP1, DTX3L, DUSP16, DUSP2, DUSP23, DUSP4, DUSP5, DUSP6, DYNLL1, DYNLRB1, DYNLT1, DYNLT3, DZIP3, E2F3, EBPL, ECE1, ECI1, EEF1A1, EEF1B2, EEF1D, EEF2, EFHD2, EFR3A, EHD4, EID1, EIF1, EIF1AY, EIF2AK2, EIF2S3, EIF3E, EIF3F, EIF3H, EIF3I, EIF3K, EIF3L, EIF4A2, EIF4B, EIF4E3, EIF5, EIF5A, ELF1, ELK3, ELK4, ELMO1, ELOVL6, EMB, EMC2, EML4, EMP3, ENDOD1, ENO1, ENTPD1, EOMES, EPB41, EPS15, EPSTI1, ERAP2, ERI1, ERICH3, ERMP1, ERN1, ESD, ESF1, ETFB, ETHE1, ETNK1, ETS1, ETV6, ETV7, EVA1B, EVI2A, EVI2B, EVL, EXOSC9, EZR, F2R, F5, FABP4, FABP5, FAM107B, FAM110A, FAM177A1, FAM184A, FAM241A, FAM3C, FAM89A, FAM89B, FAM8A1, FANK1, FAS, FASLG, FAU, FBLN5, FBLN7, FBXO2, FBXO32, FBXO6, FBXO7, FBXW7, FCER1G, FCGR3A, FCHSD2, FCMR, FCRL3, FGFBP2, FHIT, FKBP11, FKBP1A, FKBP2, FKBP5, FLNA, FLOT1, FLT3LG, FMR1, FNBP1, FNDC3B, FOSL2, FOXO1, FOXO3, FOXP1, FOXP3, FRMD4B, FTH1, FTL, FURIN, FUT7, FUT8, FXYD5, FYB1, FYN, G3BP2, GAB3, GABARAPL1, GABPB1, GADD45A, GADD45B, GADD45G, GALM, GALNT1, GALNT10, GALNT2, GAPDH, GBP1, GBP2, GBP3, GBP4, GBP5, GCA, GCH1, GCHFR, GCNT1, GCNT2, GDE1, GIGYF2, GIMAP1, GIMAP2, GIMAP4, GIMAP5, GIMAP6, GIMAP7, GIMAP8, GK, GK5, GLCCI1, GLIPR1, GLIPR2, GLRX, GLS, GLUL, GMCL1, GMFG, GNA15, GNAI2, GNAQ, GNAS, GNB4, GNG5, GNGT2, GNL3, GNLY, GNPDA1, GNPTAB, GOLGA4, GOLGA8A, GOLGA8B, GOLGB1, GOLIM4, GPBP1, GPR155, GPR171, GPR174, GPR180, GPR183, GPR34, GPRIN3, GPSM3, GPX4, GPX7, GRAMD1B, GRAP2, GRK6, GSDMD, GSE1, GSTK1, GSTP1, GTF2I, GTF3C6, GTPBP1, GXYLT1, GYG1, GYPC, GZMA, GZMB, GZMH, GZMK, GZMM, H1-4, H2AC20, H3-3B, H4C3, HABP4, HAPLN3, HAUS3, HAVCR2, HCST, HDAC7, HDIP1, HDLBP, HEBP2, HECA, HELB, HELZ2, HERC5, HERC6, HERPUD1, HERPUD2, HEXD, HIF1A, HINT1, HIPK1, HIPK2, HIVEP2, HLA-A, HLA-B, HLA-C, HLA-DMA, HLA-DMB, HLA-DPA1, HLA-DPB1, HLA-DQA1, HLA-DQB1, HLA-DRA, HLA-DRB1, HLA-E, HLA-F, HLF, HM13, HMGA1, HMGB1, HMGB2, HMGN2, HNRNPA0, HNRNPA1, HNRNPA3, HNRNPDL, HNRNPH1, HNRNPLL, HOPX, HOXB2, HP1BP3, HPGD, HPRT1, HRH2, HS3ST3B1, HSH2D, HSP90AA1, HSP90AB1, HSPA1A, HSPA1B, HSPA5, HSPA8, HSPB1, HSPD1, HSPE1, HTATIP2, HTATSF1, HTRA1, ICA1, ICAM2, ICOS, ID2, ID3, IDH2, IDH3A, IDI1, IDS, IER2, IER5, IFI16, IFI27, IFI27L2, IFI35, IFI44, IFI44L, IFI6, IFIH1, IFIT1, IFIT2, IFIT3, IFIT5, IFITM1, IFITM2, IFITM3, IFNAR2, IFNG, IFNGR2, IGBP1, IGF2R, IGFBP4, IKBKE, IKZF2, IKZF3, IKZF4, IL10, IL10RA, IL12RB2, IL15RA, IL18R1, IL1R1, IL1R2, IL23R, IL27RA, IL2RA, IL2RB, IL2RG, IL32, IL4I1, IL6R, IL6ST, IL7R, IMPDH2, INPP4B, INPP5D, INPP5F, IPCEF1, IQGAP1, IQGAP2, IRF1, IRF2, IRF2BP2, IRF4, IRF7, IRF8, IRF9, ISG15, ISG20, ITGA1, ITGA2, ITGA4, ITGA6, ITGAL, ITGB1, ITGB1BP1, ITGB2, ITGB7, ITM2A, ITM2B, ITM2C, ITPR1, IVNS1ABP, JAK1, JAK2, JAKMIP2, JAML, JARID2, JMJD1C, JPT1, JUN, JUNB, JUND, KAT2B, KDM5A, KDM5B, KDM6A, KDM7A, KDSR, KIAA0040, KIAA0319L, KIF21A, KIF5C, KLF13, KLF2, KLF3, KLF6, KLHL5, KLRB1, KLRC1, KLRC2, KLRC4, KLRD1, KLRG1, KMT2A, KMT2E, KPNB1, KRTCAP2, KTN1, L3HYPDH, L3MBTL3, LACTB, LAG3, LAIR1, LAIR2, LAMP3, LAMTOR4, LAP3, LAPTM4B, LAPTM5, LAT, LAX1, LAYN, LBH, LBR, LCK, LCP1, LDHA, LDHB, LDLRAD4, LDLRAP1, LEF1, LEPROT, LEPROTL1, LFNG, LGALS1, LGALS3, LGALS3BP, LGALS8, LGALS9, LIMA1, LIMD2, LIMS1, LITAF, LMNA, LMNB1, LMO4, LNPEP, LPAR6, LPCAT4, LPIN1, LPIN2, LPP, LPXN, LRBA, LRRC2, LRRC28, LRRC75A, LRRC8C, LRRC8D, LRRFIP1, LSM2, LSR, LST1, LTA, LTB, LY6E, LY96, LYAR, LYSMD2, LYST, LYZ, LZTS1, M6PR, MACF1, MAD1L1, MAF, MAGEH1, MAL, MAML2, MAN1C1, MANF, MAP2K2, MAP3K1, MAP3K8, MAP4, MAPK1, MAPK13, MAPKAPK3, MARCHF9, MAST4, MAT2B, MATK, MAZ, MBD2, MBD5, MBNL2, MCL1, MCOLN2, MCTP2, MCUB, MDFIC, MDM2, ME2, MED13, MED15, MEF2A, METRNL, METTL8, METTL9, MFHAS1, MGAT4A, MGST2, MGST3, MIA3, MIB1, MICB, MIER1, MIF, MIS18BP1, MKNK2, MKRN1, MLKL, MNAT1, MORC3, MORF4L1, MPC1, MPG, MPHOSPH8, MPHOSPH9, MPST, MREG, MRFAP1, MRPL33, MRPS15, MRPS33, MRPS6, MSC, MSL3, MSMO1, MSN, MT-ATP6, MT-CO1, MT-CO2, MT-CO3, MT-CYB, MT-ND1, MT-ND2, MT-ND3, MT-ND4, MT-ND4L, MT-ND5, MT1E, MT1F, MT2A, MTERF4, MTF2, MTHFD2, MTURN, MTX3, MVP, MX1, MX2, MXD1, MXD4, MXI1, MYADM, MYBL1, MYC, MYD88, MYH9, MYL12A, MYL12B, MYL6, MYL6B, MYO1E, MYO1F, MYO5A, MZB1, MZT2A, MZT2B, N4BP1, N4BP2L2, NAA25, NABP1, NACA, NAMPT, NAP1L1, NAP1L4, NAPA, NAPG, NARF, NASP, NBDY, NBN, NCDN, NCF1, NCF4, NCKAP1L, NCOA3, NCOR2, NCR3, NDC80, NDFIP1, NDRG1, NDUFA12, NDUFA9, NDUFB2, NDUFB3, NDUFB9, NDUFC1, NDUFV2, NECAP2, NEDD9, NELL2, NETO2, NEXN, NF1, NFATC3, NFE2L3, NFKB1, NFKB2, NFKBIA, NFKBIZ, NHERF1, NHP2, NHSL2, NIBAN1, NICOL1, NIN, NINJ2, NKG7, NLRC3, NLRC5, NLRP2, NMI, NMT1, NOL7, NOP10, NOP53, NOP58, NOSIP, NPC2, NPDC1, NPM1, NR1D1, NR1D2, NR3C1, NRIP1, NSA2, NSD1, NSD3, NSF, NSMCE1, NT5C, NT5C3A, NTRK2, NUB1, NUCB2, NUCKS1, NUCLEOLIN, NUMB, OAS1, OAS2, OAS3, OASL, OAZ1, OCIAD2, ODC1, ODF2L, OGFR, OGT, OPTN, ORMDL3, OSBPL8, OTOF, OTUD1, OTUD4, OTUD5, OTULIN, OXNAD1, P2RX5, P2RY10, PABPC1, PABPC4, PACSIN1, PAG1, PAIP2, PAK2, PARP10, PARP11, PARP12, PARP14, PARP4, PARP8, PARP9, PASK, PATL2, PAXX, PBDC1, PBXIP1, PCGF5, PCID2, PCMT1, PCSK1N, PCSK7, PCYOX1L, PDCD1, PDCD4, PDCD5, PDE3B, PDE4B, PDE4DIP, PDE7A, PDIA6, PEBP1, PECAM1, PERP, PFDN5, PFN1, PGAM1, PGAP1, PGD, PGLS, PGM2L1, PHACTR2, PHB2, PHF11, PHF3, PHLDA1, PHPT1, PHTF2, PI4K2B, PIK3AP1, PIK3IP1, PILRB, PIM1, PIM2, PIM3, PIP4K2A, PITPNC1, PKIA, PKIG, PKM, PLAAT3, PLAAT4, PLAC8, PLAT, PLCB1, PLCG2, PLEC, PLEK, PLEKHA1, PLEKHA5, PLEKHO1, PLIN2, PLP2, PLPP1, PLSCR1, PLXND1, PMAIP1, PMF1, PML, PNISR, PNMA1, PNN, PNP, PNPT1, PNRC1, POLR2J3, POMP, POU2F2, PPA1, PPARG, PPDPF, PPIA, PPIB, PPIF, PPM1G, PPM1K, PPP1CA, PPP1CB, PPP1CC, PPP1R12A, PPP1R14B, PPP1R15A, PPP1R18, PPP2R2A, PPP2R2B, PPP2R5C, PPP3CA, PPP6R2, PRDM1, PRDM2, PRDX1, PRDX2, PRDX5, PRDX6, PRELID1, PREX1, PRF1, PRKACB, PRKCA, PRKCB, PRKCH, PRKD2, PRKX, PRMT2, PRPF38B, PRR5, PRRC2B, PRXL2C, PSAP, PSD4, PSMA1, PSMA3, PSMA4, PSMA5, PSMA6, PSMA7, PSMB10, PSMB2, PSMB3, PSMB8, PSMB9, PSME1, PSME2, PTGDR, PTGER2, PTGER4, PTGES3, PTK2B, PTMA, PTMS, PTP4A3, PTPN1, PTPN11, PTPN13, PTPN2, PTPN22, PTPN4, PTPN6, PTPN7, PTPRC, PTPRJ, PTPRN2, PTRHD1, PTTG1, PXK, PXN, PYCARD, PYHIN1, PYURF, QKI, R3HDM4, RAB11FIP1, RAB27A, RAB29, RAB33A, RAB3GAP1, RABAC1, RABGAP1L, RAC2, RACK1, RAD21, RAD9A, RALA, RALGDS, RAP1A, RAP1B, RAP2B, RASA3, RASGEF1B, RASGRP1, RASGRP2, RASGRP3, RASSF1, RASSF3, RBBP6, RBCK1, RBIS, RBL2, RBM25, RBM3, RBM38, RBPJ, RCAN3, RDH10, REEP3, REEP5, RELB, RERE, RESF1, RETREG1, REXO2, RFLNB, RGCC, RGL4, RGS1, RGS10, RGS16, RGS18, RHBDF2, RHOA, RHOF, RHOG, RHOH, RIGI, RIPOR2, RNASET2, RNF145, RNF149, RNF157, RNF167, RNF19A, RNF213, RNH1, RORA, RORC, RPAP2, RPL10, RPL10A, RPL11, RPL12, RPL13, RPL13A, RPL14, RPL15, RPL17, RPL18, RPL18A, RPL19, RPL21, RPL22, RPL23, RPL23A, RPL24, RPL26, RPL27, RPL27A, RPL28, RPL29, RPL3, RPL30, RPL31, RPL32, RPL34, RPL35, RPL35A, RPL36, RPL36A, RPL37, RPL37A, RPL38, RPL39, RPL39L, RPL4, RPL41, RPL5, RPL6, RPL7, RPL7A, RPL8, RPL9, RPLP0, RPLP1, RPLP2, RPS10, RPS11, RPS12, RPS13, RPS14, RPS15, RPS15A, RPS16, RPS17, RPS18, RPS19, RPS2, RPS20, RPS21, RPS23, RPS24, RPS25, RPS26, RPS27, RPS27A, RPS27L, RPS28, RPS29, RPS3, RPS3A, RPS4X, RPS4Y1, RPS5, RPS6, RPS6KA5, RPS7, RPS8, RPS9, RPSA, RRBP1, RSAD2, RSL1D1, RSL24D1, RSRP1, RTKN2, RTP4, RTRAF, RUNX1, RUNX2, RUNX3, RYBP, RYR1, S100A10, S100A11, S100A4, S100A6, S100A9, S100PBP, S1PR1, S1PR4, SAMD1, SAMD3, SAMD9, SAMD9L, SAMHD1, SAMSN1, SAP30, SARAF, SASH3, SAT1, SAT2, SATB1, SBK1, SCARB2, SCLT1, SCML1, SCML4, SDC4, SDCBP, SDF2L1, SDF4, SEC11A, SEC14L1, SEC24D, SEC61B, SEC61G, SEC62, SELENOM, SELL, SELPLG, SEM1, SEPTIN1, SEPTIN11, SEPTIN6, SEPTIN7, SERF2, SERINC3, SERINC5, SERP1, SERPINB1, SERPINB6, SERPINB9, SESN1, SESN3, SETD1B, SETD2, SETX, SFMBT2, SFT2D1, SFXN3, SGTB, SH2D1A, SH2D2A, SH3BGRL, SH3BGRL3, SH3BP5, SH3KBP1, SH3YL1, SHFL, SHMT2, SIRPG, SIRT2, SIT1, SKAP1, SKAP2, SLA, SLA2, SLAMF1, SLAMF6, SLAMF7, SLC12A6, SLC16A1, SLC18B1, SLC25A24, SLC25A28, SLC25A3, SLC25A5, SLC25A6, SLC27A2, SLC2A3, SLC2A4RG, SLC35E3, SLC38A1, SLC39A10, SLC40A1, SLC4A10, SLC4A7, SLC5A3, SLC66A3, SLC75A1, SLC7A5, SLFN12, SLFN12L, SLFN5, SMAD3, SMAP2, SMARCA2, SMARCA5, SMC1A, SMC4, SMC6, SMCHD1, SMCO4, SMDT1, SMG1, SMOX, SMS, SNRPB, SNRPF, SNX18, SNX2, SNX6, SNX9, SOBP, SOCS1, SOCS2, SOCS3, SOD1, SOD2, SORL1, SOS1, SOX4, SP100, SP110, SP140, SP140L, SP4, SPART, SPATS2L, SPEN, SPINT2, SPN, SPOCK2, SPPL2A, SPRY1, SPTAN1, SPTBN1, SPTLC2, SQLE, SQOR, SQSTM1, SREBF2, SRGAP2, SRGAP2C, SRGAP3, SRGN, SRI, SRPK2, SRSF7, SRSF9, SSB, SSBP2, SSBP4, SSR2, ST13, ST3GAL5, ST8SIA1, STAG3, STAM, STAP1, STAT1, STAT2, STAT3, STAT4, STAU1, STING1, STK17A, STK38, STN1, STOM, STT3B, STX11, STX17, STX2, STYK1, SUB1, SUPT3H, SUSD3, SVIP, SYNE1, SYNE2, SYNE3, SYNJ2, SYNM, SYNRG, SYPL1, SYTL2, SYTL3, TAB2, TAF4B, TAGAP, TAGLN2, TALDO1, TANK, TAP1, TAP2, TAPBP, TARBP1, TARS3, TASL, TBC1D1, TBC1D10C, TBC1D4, TBCA, TBCB, TBCD, TBL1X, TBX21, TBXAS1, TC2N, TCAF1, TCEA3, TCEAL4, TCF7, TDRD3, TDRD7, TENT4A, TENT5C, TES, TESPA1, TFDP2, TFRC, TGFB1, TGFBR3, THADA, THEM4, THEMIS, THOC3, TIGIT, TIMD4, TIMM8B, TIMP1, TIPARP, TIPIN, TKT, TLE1, TLE5, TLK1, TLN1, TMA7, TMBIM6, TMED8, TMEM123, TMEM126B, TMEM140, TMEM147, TMEM154, TMEM167A, TMEM170A, TMEM181, TMEM258, TMEM50A, TMEM65, TMIGD2, TMSB10, TMSB4X, TMT1A, TMX1, TNF, TNFAIP3, TNFAIP8, TNFRSF14, TNFRSF18, TNFRSF1B, TNFRSF25, TNFRSF4, TNFRSF9, TNFSF10, TNFSF12, TNFSF13B, TNFSF14, TNFSF8, TNIK, TNIP3, TNK2, TNKS2, TOMM20, TOMM7, TOP1, TOP2B, TOX, TOX2, TP53INP1, TPD52, TPI1, TPM3, TPM4, TPP1, TPP2, TPST2, TPT1, TRABD2A, TRADD, TRAF3IP3, TRAF5, TRAFD1, TRAK2, TRAM1, TRANK1, TRAPPC6A, TRAT1, TRIB2, TRIM14, TRIM21, TRIM22, TRIM25, TRIM26, TRIM38, TRIM5, TRIM56, TRIM69, TRPC4AP, TRPS1, TSC22D3, TSHZ2, TSPAN14, TSPAN2, TSPAN5, TSPO, TSTD1, TTC14, TTC16, TTC39B, TTC39C, TTN, TUBA1A, TUBA1B, TUBA1C, TUBA4A, TUBB4B, TULP4, TUT4, TUT7, TWF2, TXK, TXN, TXNDC17, TXNIP, TYMP, TYROBP, UBA52, UBA6, UBALD2, UBB, UBC, UBE2B, UBE2E3, UBE2L6, UBE2N, UBR2, UBXN4, UCP2, UGCG, UGP2, UHRF2, UPP1, UQCRB, UQCRH, USP1, USP11, USP15, USP18, USP25, USP28, USP36, UTRN, UXS1, UXT, VAMP4, VAMP5, VAMP8, VAV3, VCP, VCPIP1, VDAC1, VIM, VMP1, VPS37B, VSIR, WARS1, WASHC4, WDFY1, WDFY2, WDR1, WIPF1, XAF1, XBP1, XCL1, XCL2, XIAP, XRN1, YARS1, YBX1, YBX3, YEATS2, YPEL1, YPEL2, YPEL3, YPEL5, YWHAB, YWHAH, YWHAQ, ZBP1, ZBTB16, ZBTB20, ZBTB32, ZBTB38, ZBTB7A, ZC2HC1A, ZC3H12D, ZC3H7A, ZC3HAV1, ZCCHC17, ZCCHC2, ZEB2, ZFP36L1, ZFP36L2, ZFX, ZMAT1, ZMYND8, ZNF101, ZNF107, ZNF207, ZNF267, ZNF292, ZNF638, ZNF644, ZNF652, ZNF683, ZNF791, ZNFX1, ZNRF1, ZNRF2, ZYX

Column: 41375_2023_1824_MOESM3_ESM.xlsx-8-ENSEMBL_ID
Caption: To unravel the biological underpinnings, we performed scRNA-seq on the BAL sample including 6,04**2**  Supplementary Table 2
Genes (1901): AAK1, ABCB1, ABCD2, ABI1, ABI3, ABLIM1, ACAA2, ACAT2, ACP5, ACTA2, ACTB, ACTG1, ACTN1, ACTN4, ACTR3, ADA, ADA2, ADAM10, ADAM19, ADAMTS6, ADAR, ADD3, ADGRE5, ADGRG5, ADI1, ADRB2, ADSL, ADTRP, AFDN, AFF1, AGMAT, AGO2, AGTRAP, AHI1, AHNAK, AHR, AIF1, AIM2, AK3, AKAP13, AKAP5, AKIP1, AKNA, AKT3, ALKBH7, ALOX5AP, AMD1, ANK3, ANKDD1A, ANKFY1, ANKIB1, ANKRD11, ANKRD12, ANKRD28, ANKRD39, ANKRD44, ANKRD55, ANP32B, ANP32E, ANTXR2, ANXA1, ANXA2, ANXA5, ANXA6, AOAH, AP2S1, AP3M2, APEX1, APLP2, APOBEC3C, APOBEC3G, APOBEC3H, APOC1, APOE, APOL1, APOL2, APOL3, APOL6, APOLD1, APRT, AQP3, ARAP2, ARF5, ARHGAP25, ARHGAP26, ARHGAP30, ARHGAP45, ARHGAP5, ARHGDIB, ARHGEF12, ARHGEF3, ARID1B, ARID4B, ARID5A, ARID5B, ARL2BP, ARL3, ARL4A, ARL4C, ARL5B, ARL6IP1, ARL6IP5, ARL6IP6, ARLN, ARMH1, ARPC1B, ARPC2, ARPC3, ARPC4, ARPC5, ARPC5L, ARPP19, ARRDC3, ASAP1, ASCL2, ATF7IP, ATL3, ATM, ATOSA, ATOX1, ATP10A, ATP13A3, ATP1A1, ATP1B1, ATP2B1, ATP2B4, ATP5F1A, ATP5F1E, ATP5MC2, ATP5MC3, ATP5MG, ATP5PB, ATP5PD, ATP5PO, ATP6V0A1, ATP8B2, ATRX, ATXN1, AUTS2, AZI2, B2M, B3GALT2, B3GNT2, BACH1, BACH2, BAG1, BATF, BAX, BAZ1A, BBLN, BCL2, BCL2L1, BCL2L11, BCL2L14, BCL3, BCL7C, BEX2, BEX3, BEX4, BHLHE40, BICDL1, BIN1, BIN2, BIRC3, BLOC1S1, BLZF1, BRCA2, BRK1, BRWD1, BST2, BTF3, BTG1, BTG2, BTG3, BTN3A2, BTN3A3, C12orf57, C12orf75, C1GALT1, C1QA, C1QB, C1QBP, C1orf162, C1orf21, C1orf56, C21orf91, C3AR1, CA5B, CACYBP, CALCOCO2, CALM1, CALM2, CALM3, CALR, CAMK2N1, CAPG, CAPZB, CARD11, CARD16, CARHSP1, CARS1, CASK, CASP1, CASP10, CASP3, CASP4, CASP7, CASP8, CASS4, CAST, CBFB, CBLB, CBR1, CBX7, CCDC107, CCDC117, CCDC141, CCDC167, CCDC50, CCDC69, CCDC71L, CCDC85B, CCL20, CCL3, CCL4, CCL4L2, CCL5, CCM2, CCND2, CCNG2, CCNI, CCNL1, CCR1, CCR2, CCR4, CCR5, CCR6, CCR7, CD164, CD2, CD200R1, CD226, CD247, CD27, CD274, CD28, CD2BP2, CD300A, CD38, CD3D, CD3G, CD4, CD40LG, CD44, CD46, CD47, CD48, CD52, CD53, CD55, CD58, CD59, CD6, CD63, CD69, CD7, CD70, CD74, CD79B, CD81, CD82, CD84, CD8A, CD8B, CD8B2, CD9, CD96, CD99, CDC14A, CDC25B, CDC42, CDC42EP3, CDC42SE1, CDC42SE2, CDCA7, CDIP1, CDK17, CDK6, CDKN1B, CDKN2D, CDR2, CEACAM1, CEBPB, CEBPD, CELF2, CEMIP2, CENPK, CENPX, CEP55, CERK, CERS6, CFAP68, CFL1, CFL2, CFLAR, CGAS, CHCHD10, CHCHD2, CHD7, CHD8, CHD9, CHI3L2, CHMP2A, CHMP3, CHMP5, CHN1, CHST11, CHST12, CHST7, CHSY1, CHURC1, CIITA, CISD1, CISH, CITED2, CITED4, CKLF, CLDND1, CLEC2B, CLEC2D, CLIC1, CLIC3, CLNK, CLNS1A, CLSTN1, CLU, CMC2, CMIP, CMPK1, CMPK2, CMSS1, CMTM6, CMTM7, CMTM8, CMTR1, CNIH1, CNN2, CNOT6L, CNP, COA1, COMMD8, COPS9, CORO1A, CORO1B, COTL1, COX17, COX20, COX4I1, COX5A, COX6A1, COX6B1, COX6C, COX7A2L, COX7C, COX8A, CPNE7, CPT1A, CREG1, CREM, CRIM1, CRIP1, CRIP2, CRTAM, CRTAP, CRTC3, CRYBG1, CSF1, CSF2, CSGALNACT1, CSGALNACT2, CSNK1G2, CST3, CST7, CSTB, CTBS, CTLA4, CTSA, CTSB, CTSC, CTSD, CTSH, CTSL, CTSS, CTSW, CTSZ, CUL9, CXCL10, CXCL13, CXCR3, CXCR4, CXCR6, CYB5R3, CYBA, CYBC1, CYLD, CYRIB, CYSLTR1, CYTH4, CYTIP, D2HGDH, DAD1, DAPK2, DAPP1, DBI, DBN1, DBNL, DCAF7, DCP2, DCXR, DDB2, DDHD1, DDIT4, DDX17, DDX18, DDX21, DDX24, DDX3X, DDX5, DDX60, DDX60L, DEGS1, DEK, DENND1B, DENND2D, DESI1, DGKA, DGKD, DGKH, DGKZ, DGLUCY, DHRS3, DHRS7, DHX58, DIAPH1, DIP2A, DNAJA1, DNAJB6, DNAJC13, DNAJC4, DNASE1, DNPH1, DOCK10, DOCK5, DOCK8, DOK2, DOP1A, DPP4, DPYD, DPYSL2, DRAP1, DSE, DTHD1, DTNBP1, DTX3L, DUSP16, DUSP2, DUSP23, DUSP4, DUSP5, DUSP6, DYNLL1, DYNLRB1, DYNLT1, DYNLT3, DZIP3, E2F3, EBPL, ECE1, ECI1, EEF1A1, EEF1B2, EEF1D, EEF2, EFHD2, EFR3A, EHD4, EID1, EIF1, EIF1AY, EIF2AK2, EIF2S3, EIF3E, EIF3F, EIF3H, EIF3I, EIF3K, EIF3L, EIF4A2, EIF4B, EIF4E3, EIF5, EIF5A, ELF1, ELK3, ELK4, ELMO1, ELOVL6, EMB, EMC2, EML4, EMP3, ENDOD1, ENO1, ENTPD1, EOMES, EPB41, EPS15, EPSTI1, ERAP2, ERI1, ERICH3, ERMP1, ERN1, ESD, ESF1, ETFB, ETHE1, ETNK1, ETS1, ETV6, ETV7, EVA1B, EVI2A, EVI2B, EVL, EXOSC9, EZR, F2R, F5, FABP4, FABP5, FAM107B, FAM110A, FAM177A1, FAM184A, FAM241A, FAM3C, FAM89A, FAM89B, FAM8A1, FANK1, FAS, FASLG, FAU, FBLN5, FBLN7, FBXO2, FBXO32, FBXO6, FBXO7, FBXW7, FCER1G, FCGR3A, FCHSD2, FCMR, FCRL3, FGFBP2, FHIT, FKBP11, FKBP1A, FKBP2, FKBP5, FLNA, FLOT1, FLT3LG, FMR1, FNBP1, FNDC3B, FOSL2, FOXO1, FOXO3, FOXP1, FOXP3, FRMD4B, FTH1, FTL, FURIN, FUT7, FUT8, FXYD5, FYB1, FYN, G3BP2, GAB3, GABARAPL1, GABPB1, GADD45A, GADD45B, GADD45G, GALM, GALNT1, GALNT10, GALNT2, GAPDH, GBP1, GBP2, GBP3, GBP4, GBP5, GCA, GCH1, GCHFR, GCNT1, GCNT2, GDE1, GIGYF2, GIMAP1, GIMAP2, GIMAP4, GIMAP5, GIMAP6, GIMAP7, GIMAP8, GK, GK5, GLCCI1, GLIPR1, GLIPR2, GLRX, GLS, GLUL, GMCL1, GMFG, GNA15, GNAI2, GNAQ, GNAS, GNB4, GNG5, GNGT2, GNL3, GNLY, GNPDA1, GNPTAB, GOLGA4, GOLGA8A, GOLGA8B, GOLGB1, GOLIM4, GPBP1, GPR155, GPR171, GPR174, GPR180, GPR183, GPR34, GPRIN3, GPSM3, GPX4, GPX7, GRAMD1B, GRAP2, GRK6, GSDMD, GSE1, GSTK1, GSTP1, GTF2I, GTF3C6, GTPBP1, GXYLT1, GYG1, GYPC, GZMA, GZMB, GZMH, GZMK, GZMM, H1-4, H2AC20, H3-3B, H4C3, HABP4, HAPLN3, HAUS3, HAVCR2, HCST, HDAC7, HDIP1, HDLBP, HEBP2, HECA, HELB, HELZ2, HERC5, HERC6, HERPUD1, HERPUD2, HEXD, HIF1A, HINT1, HIPK1, HIPK2, HIVEP2, HLA-A, HLA-B, HLA-C, HLA-DMA, HLA-DMB, HLA-DPA1, HLA-DPB1, HLA-DQA1, HLA-DQB1, HLA-DRA, HLA-DRB1, HLA-E, HLA-F, HLF, HM13, HMGA1, HMGB1, HMGB2, HMGN2, HNRNPA0, HNRNPA1, HNRNPA3, HNRNPDL, HNRNPH1, HNRNPLL, HOPX, HOXB2, HP1BP3, HPGD, HPRT1, HRH2, HS3ST3B1, HSH2D, HSP90AA1, HSP90AB1, HSPA1A, HSPA1B, HSPA5, HSPA8, HSPB1, HSPD1, HSPE1, HTATIP2, HTATSF1, HTRA1, ICA1, ICAM2, ICOS, ID2, ID3, IDH2, IDH3A, IDI1, IDS, IER2, IER5, IFI16, IFI27, IFI27L2, IFI35, IFI44, IFI44L, IFI6, IFIH1, IFIT1, IFIT2, IFIT3, IFIT5, IFITM1, IFITM2, IFITM3, IFNAR2, IFNG, IFNGR2, IGBP1, IGF2R, IGFBP4, IKBKE, IKZF2, IKZF3, IKZF4, IL10, IL10RA, IL12RB2, IL15RA, IL18R1, IL1R1, IL1R2, IL23R, IL27RA, IL2RA, IL2RB, IL2RG, IL32, IL4I1, IL6R, IL6ST, IL7R, IMPDH2, INPP4B, INPP5D, INPP5F, IPCEF1, IQGAP1, IQGAP2, IRF1, IRF2, IRF2BP2, IRF4, IRF7, IRF8, IRF9, ISG15, ISG20, ITGA1, ITGA2, ITGA4, ITGA6, ITGAL, ITGB1, ITGB1BP1, ITGB2, ITGB7, ITM2A, ITM2B, ITM2C, ITPR1, IVNS1ABP, JAK1, JAK2, JAKMIP2, JAML, JARID2, JMJD1C, JPT1, JUN, JUNB, JUND, KAT2B, KDM5A, KDM5B, KDM6A, KDM7A, KDSR, KIAA0040, KIAA0319L, KIF21A, KIF5C, KLF13, KLF2, KLF3, KLF6, KLHL5, KLRB1, KLRC1, KLRC2, KLRC4, KLRD1, KLRG1, KMT2A, KMT2E, KPNB1, KRTCAP2, KTN1, L3HYPDH, L3MBTL3, LACTB, LAG3, LAIR1, LAIR2, LAMP3, LAMTOR4, LAP3, LAPTM4B, LAPTM5, LAT, LAX1, LAYN, LBH, LBR, LCK, LCP1, LDHA, LDHB, LDLRAD4, LDLRAP1, LEF1, LEPROT, LEPROTL1, LFNG, LGALS1, LGALS3, LGALS3BP, LGALS8, LGALS9, LIMA1, LIMD2, LIMS1, LITAF, LMNA, LMNB1, LMO4, LNPEP, LPAR6, LPCAT4, LPIN1, LPIN2, LPP, LPXN, LRBA, LRRC2, LRRC28, LRRC75A, LRRC8C, LRRC8D, LRRFIP1, LSM2, LSR, LST1, LTA, LTB, LY6E, LY96, LYAR, LYSMD2, LYST, LYZ, LZTS1, M6PR, MACF1, MAD1L1, MAF, MAGEH1, MAL, MAML2, MAN1C1, MANF, MAP2K2, MAP3K1, MAP3K8, MAP4, MAPK1, MAPK13, MAPKAPK3, MARCHF9, MAST4, MAT2B, MATK, MAZ, MBD2, MBD5, MBNL2, MCL1, MCOLN2, MCTP2, MCUB, MDFIC, MDM2, ME2, MED13, MED15, MEF2A, METRNL, METTL8, METTL9, MFHAS1, MGAT4A, MGST2, MGST3, MIA3, MIB1, MICB, MIER1, MIF, MIS18BP1, MKNK2, MKRN1, MLKL, MNAT1, MORC3, MORF4L1, MPC1, MPG, MPHOSPH8, MPHOSPH9, MPST, MREG, MRFAP1, MRPL33, MRPS15, MRPS33, MRPS6, MSC, MSL3, MSMO1, MSN, MT1E, MT1F, MT2A, MTERF4, MTF2, MTHFD2, MTURN, MTX3, MVP, MX1, MX2, MXD1, MXD4, MXI1, MYADM, MYBL1, MYC, MYD88, MYH9, MYL12A, MYL12B, MYL6, MYL6B, MYO1E, MYO1F, MYO5A, MZB1, MZT2A, MZT2B, N4BP1, N4BP2L2, NAA25, NABP1, NACA, NAMPT, NAP1L1, NAP1L4, NAPA, NAPG, NARF, NASP, NBDY, NBN, NCDN, NCF1, NCF4, NCKAP1L, NCOA3, NCR3, NDC80, NDFIP1, NDRG1, NDUFA12, NDUFA9, NDUFB2, NDUFB3, NDUFB9, NDUFC1, NDUFV2, NECAP2, NEDD9, NELL2, NETO2, NEXN, NF1, NFATC3, NFE2L3, NFKB1, NFKB2, NFKBIA, NFKBIZ, NHERF1, NHP2, NHSL2, NIBAN1, NICOL1, NIN, NINJ2, NKG7, NLRC3, NLRC5, NLRP2, NMI, NMT1, NOL7, NOP10, NOP53, NOP58, NOSIP, NPC2, NPDC1, NPM1, NR1D1, NR1D2, NR3C1, NRIP1, NSA2, NSD1, NSD3, NSF, NSMCE1, NT5C, NT5C3A, NTRK2, NUB1, NUCB2, NUCKS1, NUCLEOLIN, NUMB, OAS1, OAS2, OAS3, OASL, OAZ1, OCIAD2, ODC1, ODF2L, OGFR, OGT, OPTN, ORMDL3, OSBPL8, OTOF, OTUD1, OTUD4, OTUD5, OTULIN, OXNAD1, P2RX5, P2RY10, PABPC1, PABPC4, PACSIN1, PAG1, PAIP2, PAK2, PARP10, PARP11, PARP12, PARP14, PARP4, PARP8, PARP9, PASK, PATL2, PAXX, PBDC1, PBXIP1, PCGF5, PCID2, PCMT1, PCSK1N, PCSK7, PCYOX1L, PDCD1, PDCD4, PDCD5, PDE3B, PDE4B, PDE4DIP, PDE7A, PDIA6, PEBP1, PECAM1, PERP, PFDN5, PFN1, PGAM1, PGAP1, PGD, PGLS, PGM2L1, PHACTR2, PHB2, PHF11, PHF3, PHLDA1, PHPT1, PHTF2, PI4K2B, PIK3AP1, PIK3IP1, PILRB, PIM1, PIM2, PIM3, PIP4K2A, PITPNC1, PKIA, PKIG, PKM, PLAAT3, PLAAT4, PLAC8, PLAT, PLCB1, PLCG2, PLEC, PLEK, PLEKHA1, PLEKHA5, PLEKHO1, PLIN2, PLP2, PLPP1, PLSCR1, PLXND1, PMAIP1, PMF1, PML, PNISR, PNMA1, PNN, PNP, PNPT1, PNRC1, POMP, POU2F2, PPA1, PPARG, PPDPF, PPIA, PPIB, PPIF, PPM1G, PPM1K, PPP1CA, PPP1CB, PPP1CC, PPP1R12A, PPP1R14B, PPP1R15A, PPP1R18, PPP2R2A, PPP2R2B, PPP2R5C, PPP3CA, PPP6R2, PRDM1, PRDM2, PRDX1, PRDX2, PRDX5, PRDX6, PRELID1, PREX1, PRF1, PRKACB, PRKCA, PRKCB, PRKCH, PRKD2, PRKX, PRMT2, PRPF38B, PRR5, PRXL2C, PSAP, PSD4, PSMA1, PSMA3, PSMA4, PSMA5, PSMA6, PSMA7, PSMB10, PSMB2, PSMB3, PSMB8, PSMB9, PSME1, PSME2, PTGDR, PTGER2, PTGER4, PTGES3, PTK2B, PTMA, PTMS, PTP4A3, PTPN1, PTPN11, PTPN13, PTPN2, PTPN22, PTPN4, PTPN6, PTPN7, PTPRC, PTPRJ, PTPRN2, PTRHD1, PTTG1, PXK, PXN, PYCARD, PYHIN1, PYURF, QKI, R3HDM4, RAB11FIP1, RAB27A, RAB29, RAB33A, RAB3GAP1, RABAC1, RABGAP1L, RAC2, RACK1, RAD21, RAD9A, RALA, RALGDS, RAP1A, RAP1B, RAP2B, RASA3, RASGEF1B, RASGRP1, RASGRP2, RASGRP3, RASSF1, RASSF3, RBBP6, RBCK1, RBIS, RBL2, RBM25, RBM3, RBM38, RBPJ, RCAN3, RDH10, REEP3, REEP5, RELB, RERE, RESF1, RETREG1, REXO2, RFLNB, RGCC, RGL4, RGS1, RGS10, RGS16, RGS18, RHBDF2, RHOA, RHOF, RHOG, RHOH, RIGI, RIPOR2, RNASET2, RNF145, RNF149, RNF157, RNF167, RNF19A, RNF213, RNH1, RORA, RORC, RPAP2, RPL10, RPL10A, RPL11, RPL12, RPL13, RPL13A, RPL14, RPL15, RPL17, RPL18, RPL18A, RPL19, RPL21, RPL22, RPL23, RPL23A, RPL24, RPL26, RPL27, RPL27A, RPL28, RPL29, RPL3, RPL30, RPL31, RPL32, RPL34, RPL35, RPL35A, RPL36, RPL36A, RPL37, RPL37A, RPL38, RPL39, RPL39L, RPL4, RPL41, RPL5, RPL6, RPL7, RPL7A, RPL8, RPL9, RPLP0, RPLP1, RPLP2, RPS10, RPS11, RPS12, RPS13, RPS14, RPS15, RPS15A, RPS16, RPS17, RPS18, RPS19, RPS2, RPS20, RPS21, RPS23, RPS24, RPS25, RPS26, RPS27, RPS27A, RPS27L, RPS28, RPS29, RPS3, RPS3A, RPS4X, RPS4Y1, RPS5, RPS6, RPS6KA5, RPS7, RPS8, RPS9, RPSA, RRBP1, RSAD2, RSL1D1, RSL24D1, RSRP1, RTKN2, RTP4, RTRAF, RUNX1, RUNX2, RUNX3, RYBP, RYR1, S100A10, S100A11, S100A4, S100A6, S100A9, S100PBP, S1PR1, S1PR4, SAMD1, SAMD3, SAMD9, SAMD9L, SAMHD1, SAMSN1, SAP30, SARAF, SASH3, SAT1, SAT2, SATB1, SBK1, SCARB2, SCLT1, SCML1, SCML4, SDC4, SDCBP, SDF2L1, SDF4, SEC11A, SEC14L1, SEC24D, SEC61B, SEC61G, SEC62, SELENOM, SELL, SELPLG, SEM1, SEPTIN1, SEPTIN11, SEPTIN2, SEPTIN6, SEPTIN7, SERF2, SERINC3, SERINC5, SERP1, SERPINB1, SERPINB6, SERPINB9, SESN1, SESN3, SETD1B, SETD2, SETX, SFMBT2, SFT2D1, SFXN3, SGTB, SH2D1A, SH2D2A, SH3BGRL, SH3BGRL3, SH3BP5, SH3KBP1, SH3YL1, SHFL, SHMT2, SIRPG, SIRT2, SIT1, SKAP1, SKAP2, SLA, SLA2, SLAMF1, SLAMF6, SLAMF7, SLC12A6, SLC16A1, SLC18B1, SLC25A24, SLC25A28, SLC25A3, SLC25A5, SLC25A6, SLC27A2, SLC2A3, SLC2A4RG, SLC35E3, SLC38A1, SLC39A10, SLC40A1, SLC4A10, SLC4A7, SLC5A3, SLC66A3, SLC75A1, SLC7A5, SLFN12, SLFN12L, SLFN5, SMAD3, SMAP2, SMARCA2, SMARCA5, SMC1A, SMC4, SMC6, SMCHD1, SMCO4, SMDT1, SMG1, SMOX, SMS, SNRPB, SNRPF, SNX18, SNX2, SNX6, SNX9, SOBP, SOCS1, SOCS2, SOCS3, SOD1, SORL1, SOS1, SOX4, SP100, SP110, SP140, SP140L, SP4, SPART, SPATS2L, SPEN, SPINT2, SPN, SPOCK2, SPPL2A, SPRY1, SPTAN1, SPTBN1, SPTLC2, SQLE, SQOR, SQSTM1, SREBF2, SRGAP2, SRGAP2C, SRGAP3, SRGN, SRI, SRPK2, SRSF7, SRSF9, SSB, SSBP2, SSBP4, SSR2, ST13, ST3GAL5, ST8SIA1, STAG3, STAM, STAP1, STAT1, STAT2, STAT3, STAT4, STAU1, STING1, STK17A, STK38, STN1, STOM, STT3B, STX11, STX17, STX2, STYK1, SUB1, SUPT3H, SUSD3, SVIP, SYNE1, SYNE2, SYNE3, SYNJ2, SYNM, SYNRG, SYPL1, SYTL2, SYTL3, TAB2, TAF4B, TAGAP, TAGLN2, TALDO1, TANK, TAP1, TAP2, TAPBP, TARBP1, TARS3, TASL, TBC1D1, TBC1D10C, TBC1D4, TBCA, TBCB, TBCD, TBL1X, TBX21, TBXAS1, TC2N, TCAF1, TCEA3, TCEAL4, TCF7, TDRD3, TDRD7, TENT4A, TENT5C, TES, TESPA1, TFDP2, TFRC, TGFB1, TGFBR3, THADA, THEM4, THEMIS, THOC3, TIGIT, TIMD4, TIMM8B, TIMP1, TIPARP, TIPIN, TKT, TLE1, TLE5, TLK1, TLN1, TMA7, TMBIM6, TMED8, TMEM123, TMEM126B, TMEM140, TMEM147, TMEM154, TMEM167A, TMEM170A, TMEM181, TMEM258, TMEM50A, TMEM65, TMIGD2, TMSB10, TMSB4X, TMT1A, TMX1, TNF, TNFAIP3, TNFAIP8, TNFRSF14, TNFRSF18, TNFRSF1B, TNFRSF25, TNFRSF4, TNFRSF9, TNFSF10, TNFSF12, TNFSF13B, TNFSF14, TNFSF8, TNIK, TNIP3, TNK2, TNKS2, TOMM20, TOMM7, TOP1, TOP2B, TOX, TOX2, TP53INP1, TPD52, TPI1, TPM3, TPM4, TPP1, TPP2, TPST2, TPT1, TRABD2A, TRADD, TRAF3IP3, TRAF5, TRAFD1, TRAK2, TRAM1, TRANK1, TRAPPC6A, TRAT1, TRIB2, TRIM14, TRIM21, TRIM22, TRIM25, TRIM26, TRIM38, TRIM5, TRIM56, TRIM69, TRPC4AP, TRPS1, TSC22D3, TSHZ2, TSPAN14, TSPAN2, TSPAN5, TSPO, TSTD1, TTC14, TTC16, TTC39B, TTC39C, TTN, TUBA1A, TUBA1B, TUBA1C, TUBA4A, TUBB4B, TULP4, TUT4, TUT7, TWF2, TXK, TXN, TXNDC17, TXNIP, TYMP, TYROBP, UBA52, UBA6, UBALD2, UBB, UBC, UBE2B, UBE2E3, UBE2L6, UBE2N, UBR2, UBXN4, UCP2, UGCG, UGP2, UHRF2, UPP1, UQCRB, UQCRH, USP1, USP11, USP15, USP18, USP25, USP28, USP36, UTRN, UXS1, UXT, VAMP4, VAMP5, VAMP8, VAV3, VCP, VCPIP1, VDAC1, VIM, VMP1, VPS37B, VSIR, WARS1, WASHC4, WDFY1, WDFY2, WDR1, WIPF1, XAF1, XBP1, XCL1, XCL2, XIAP, XRN1, YARS1, YBX1, YBX3, YEATS2, YPEL1, YPEL2, YPEL3, YPEL5, YWHAB, YWHAH, YWHAQ, ZBP1, ZBTB16, ZBTB20, ZBTB32, ZBTB38, ZBTB7A, ZC2HC1A, ZC3H12D, ZC3H7A, ZC3HAV1, ZCCHC17, ZCCHC2, ZEB2, ZFP36L1, ZFP36L2, ZFX, ZMAT1, ZMYND8, ZNF101, ZNF107, ZNF207, ZNF267, ZNF292, ZNF638, ZNF644, ZNF652, ZNF683, ZNF791, ZNFX1, ZNRF1, ZNRF2, ZYX
